Paper: PMC12860484
Source: Rummagene, which extracts columns of genes from supplementary tables. Genes are given as human symbols even where the study used another organism, and not in the table's order.

Column: CMDC-21-e202500824-s001.pdf-1-S10
Genes (10): RPS13, RPS26, RPS25, RPS21, RPS16, RPS27, RPS23, RPS19, RPS28, RPS18
